Paper: PMC12698060
Gene lists read by software from the paper's tables and supplementary files (Rummagene). Names were converted to human gene symbols, whatever the organism studied; row order is not kept.

Column: LABT_36_2479690.nxml-Table_2-Gene; LABT_36_2479690.nxml-Table_3-Gene; LABT_36_2479690.nxml-Table_7-Variables
Genes (5): MSTN MYF5 MYF6 MYOD1 MYOG
